Paper: PMC10593771
Source: Rummagene, which extracts columns of genes from supplementary tables. Genes are given as human symbols even where the study used another organism, and not in the table's order.

Column: 41598_2023_45069_MOESM4_ESM.docx-0-Unnamed_0
Caption: randomly divided into three groups, including the training, testing, and entire groups in a **1**  Supplementary Information
Genes (5): ITGA6 IRF6 AR GAPDH PLK1
